Paper: PMC8028142
Gene lists read by software from the paper's tables and supplementary files (Rummagene). Names were converted to human gene symbols, whatever the organism studied; row order is not kept.

Column: 40104_2021_560_MOESM1_ESM.docx-3-Gene_symbol
Caption: tie-stalls, had free access to water, and were milked three times daily at 04:00, **1**  Additional file 1. Provides detailed about diet composition (Suppl. Table 1), animal data prior to experiment (Suppl. Table 2), and complete results about the RNA-sequencing analysis, including sequencing and alignment performance (Suppl. Table 3), and full list of differentially expressed genes with relative fold-changes (Suppl. Tables 4, 5, and 6). Furthermore, it includes graphical representation of results reported only in tabular format in the main body: DMI as %BW (Suppl. Fig. 1), BW and BCS (Suppl. Fig. 2), milk composition (Suppl. Fig. 3), blood biomarkers of metabolic status, inflammation and APP, oxidative status, liver enzymes, and minerals (Suppl. Figs. 4, 5, 6, 7, and 8). Included are also the full results of liver DIA pathway analysis (Suppl. Fig. 10)
Genes (77): ACMSD, ADAMTS9, AP3B2, ARC, AREG, ATF3, ATP4A, B3GALT5, BAG3, C2CD4D, CCDC180, CDC42EP3, CDKN1A, CFAP74, CHRM3, CHST8, CSF3, DDC, DNAJB1, DNAJB13, DRC2, DUSP5, EFNB3, ELAVL3, FAM131B, FAM177B, FRK, GAS2, GPR141, GPRC5A, GRIA3, GTF2B, GUCY2C, GZMA, HEPHL1, HSPA1A, HSPA6, HSPH1, HYDIN, ICAM4, ICAM5, IER3, IL17C, ITPRID1, KIAA0319, KLRG2, KRT1, MAFF, MRAP2, MT3, MYO15A, NAT8, NEFM, NOS2, PAG1, PDZK1, PGA5, PGR, PPP2R2C, RASGEF1C, RND1, RNF125, RNF212, SBSN, SCX, SERPINA5, SERPINB2, SLC26A7, SLC5A8, SPINK6, STC1, TNF, TNFRSF12A, TPO, VWA3A, ZFAND2A, ZG16B

Column: 40104_2021_560_MOESM1_ESM.docx-4-Gene_symbol
Genes (36): ACE2, ACKR3, ANGPTL8, BTNL9, CAMK2A, CCDC60, CDH2, COL6A6, COMP, CYP4F2, CYSLTR2, DOC2A, DUSP26, GDF10, HAS2, HMCN2, HPGD, INSRR, ITGBL1, KCNB1, KCNE2, KLK1, LGI2, LRP2, PNMT, QPCT, RCAN2, REEP1, RETSAT, STS, SYNDIG1L, TNFRSF21, TRAF3IP3, TRIM6, ZBED3, ZNF404

Column: 40104_2021_560_MOESM1_ESM.docx-5-Gene_symbol
Genes (33): ANPEP, ARL5C, BAG3, DDX4, DNAJB1, DNAJB4, ELAVL3, ELOVL7, FLVCR1, FLVCR2, GABRR2, GRP, HERPUD1, HSPA1A, HSPA4L, HSPA6, HSPA8, HSPH1, KCNN4, KITLG, MAB21L3, MAPK13, MATN3, MCOLN2, NCR3LG1, RAET1G, RRAD, SH3TC2, SULT1C2, SYT8, TAFA3, ZFAND2A, ZNF667
